Paper: PMC12401695
Source: Rummagene, which extracts columns of genes from supplementary tables. Genes are given as human symbols even where the study used another organism, and not in the table's order.

Column: DataSheet1.docx-0-Antigen
Genes (16): CD19, CD27, CD4, CD44, CD8A, CXCR6, FAS, IL10, IL17A, IL2, IL2RB, IL4, IL7R, PTPRC, SELL, TNF
